Paper: PMC10193824
Source: Rummagene, which extracts columns of genes from supplementary tables. Genes are given as human symbols even where the study used another organism, and not in the table's order.

Column: mmc1.pdf-0-Unnamed_0
Caption: single most robustly secreted protein (Figure 1B). This is consistent with in silico analysis (**Figure S1**)  Document S1. Figures S1–S6 and Table S1
Genes (18): S100A9, FCER1G, ACP5, LYZ, FTH1, CTSD, CTSB, CTSS, CCL2, FUCA1, CD14, CD68, S100A8, MMP9, CYBB, AIF1, FTL, IFI30
